Paper: PMC12744272
Source: Rummagene, which extracts columns of genes from supplementary tables. Genes are given as human symbols even where the study used another organism, and not in the table's order.

Column: mmc1.xlsx-Table_S1-Unnamed_5
Genes (16): NOS2, NFKB2, ALOX5, IKBKB, PTGS2, SLC7A11, S100P, NFKB1, XDH, IFNG, ACAT1, TPMT, CHUK, PLA2G1B, PPARG, PTGS1

Column: mmc1.xlsx-Table_S2-Table_S2_Target_gene_names_and_drug_actions_of_intestinal_anti-inflammatory_drugs
Genes (10): XDH, NFKB1, CHUK, S100P, NFKB2, SLC7A11, IKBKB, PPARG, IFNG, NOS2

Column: mmc1.xlsx-Table_S4-Unnamed_1; mmc1.xlsx-Table_S5-Unnamed_1; mmc1.xlsx-Table_S6-Unnamed_1; mmc1.xlsx-Table_S7-Unnamed_1; mmc1.xlsx-Table_S8-Unnamed_1; and 4 more
Genes (11): PPARG, PLA2G1B, CHUK, ACAT1, SLC7A11, NOS2, S100P, PTGS1, ALOX5, TPMT, NFKB1

Column: mmc1.xlsx-Table_S13-Unnamed_1; mmc1.xlsx-Table_S14-Unnamed_1; mmc1.xlsx-Table_S15-Unnamed_1
Genes (9): S100P, TPMT, NFKB1, ALOX5, PPARG, ACAT1, NOS2, PLA2G1B, SLC7A11

Column: mmc1.xlsx-Table_S14-Unnamed_3
Genes (5): NOS2, S100P, TPMT, PPARG, ALOX5
